Paper: PMC7986855
Source: Rummagene, which extracts columns of genes from supplementary tables. Genes are given as human symbols even where the study used another organism, and not in the table's order.

Column: Table_2.DOCX-0-Gene
Caption: Figure 1E. All the DEGs were upregulated in both group 1 and group 2 (**Supplementary Table 2**)  Expression (log FC) of DEGs in pSS-associated thrombocytopenia  Click here for additional data file
Genes (19): CCL3 CCL3L1 CCL4 CCL4L1 CCL4L2 CXCL8 DUSP2 EGR1 FFAR2 FOSB G0S2 ID2 IER3 IL1B LILRA3 METRNL PER1 TNF TNFAIP3
